Paper: PMC3865536
Gene lists read by software from the paper's tables and supplementary files (Rummagene). Names were converted to human gene symbols, whatever the organism studied; row order is not kept.

Column: leu201383x9.xls-top380-screen_from_17296_to_380_in_duplicate
Caption: Click here for additional data file
Genes (297): ABCC8, ABCD4, ABCG8, ABTB2, ACMSD, ACP7, ADAMTS6, ADGRB2, ADGRG5, ADK, AIG1, AJUBA, AKAP13, ANP32E, AP2M1, AQP3, ARHGAP21, ARHGEF37, ARMC8, ART5, ASCC2, ATG16L1, ATOSB, ATP6V0B, AUNIP, BCLAF3, BLOC1S4, BLTP3A, BMP5, C1orf216, C2CD3, CACNA1S, CACNA2D4, CACNB4, CASP14, CC2D1B, CCNDBP1, CCT3, CD36, CD3G, CDHR1, CEACAM6, CETN2, CETN3, CHKA, CHRNA10, CIITA, CITED2, CLDN18, CLIC6, CMC1, COQ3, COQ9, CPAMD8, CPSF2, CREB3L1, CRELD2, CTNNBL1, CYB5B, CYP11A1, CYP11B1, CYP24A1, CYP3A5, DBNDD1, DCAF11, DCAF13, DCT, DDX10, DLK1, DLX1, DLX4, DMRTA1, DPPA2, DRC2, EIF1B, EIF2B5, EIF4A1, EIPR1, EP300, ESRP1, ETV6, F2RL1, FAM47C, FANCI, FBXO2, FBXO33, FGB, FKBP6, FMO4, FNBP1L, FNDC3A, GABRA6, GAREM1, GEMIN8, GJB2, GJC1, GNAI1, GNB3, GPM6B, GPR101, GPR183, GRK2, GSTCD, GTF2H2, GTSF1L, HAAO, HDGFL2, HEATR3, HECTD4, HMGB2, HNRNPR, HORMAD2, ICAM3, IFNA10, IGF2, IL18R1, IRF2BP2, ITFG2, ITIH1, ITM2B, ITPRID2, JMJD8, KCND2, KCNV1, KDELR1, KDM4B, KHDRBS2, KLHDC3, KLHL13, KLHL31, KLRC1, KRT19, KRTAP9-7, LBHD1, LEAP2, LHPP, LIMD1, LRP1B, LRRC42, LY86, MAF, MAGI3, MANBA, MAP2K2, MAP2K7, METTL25B, MIA2, MLYCD, MRPL22, MSS51, MYL12A, MYLK3, NAPB, NCAM2, NFYA, NLK, NOD1, NPHP4, NPY2R, NR1D2, NRAP, NUDT17, OAS1, OLFML2B, OPRD1, OR4F15, OR5J2, ORC2, OSBP, PAXBP1, PAXIP1, PCSK5, PDK3, PFDN2, PHC1, PIK3CB, PIKFYVE, PITPNM3, PLOD2, PLXDC1, PNPLA7, POLH, POLR3H, PPFIA1, PPIL2, PPM1B, PRAMEF2, PRKAR2A, PRPS1, PSMA6, PSME3, PSME3IP1, PSTPIP2, PTCH1, PTGDR, PYROXD2, QPCTL, QSOX2, RAD17, RANBP3L, RAPH1, RBM15, RBM27, REPS2, RGS2, RHBDD3, RIMKLA, RNASE3, RPS16, RPS2, RRAGA, RRM2, RTCA, SCAPER, SCNN1B, SDC4, SDCBP, SEM1, SEMA4A, SEMG2, SERAC1, SHOX2, SLA2, SLC13A5, SLC1A3, SLC25A46, SLC30A8, SLC38A11, SLC46A3, SLITRK3, SMOC2, SPEN, SPG7, SPINK7, SPMAP2, SPRR2B, SPRR4, SSBP3, STAT5A, STC1, STK16, STRBP, STXBP3, STXBP5, SULT1C2, SUN5, TAF6, TBL1X, TBPL1, TBX15, TEKT3, TES, TESK1, THOC3, TIMCC, TM6SF1, TMEM161B, TMEM42, TMEM91, TMEM9B, TNFAIP8, TNFRSF10A, TNIK, TPMT, TPP2, TPST1, TRAPPC6A, TSSC4, TTC13, TUT7, UBALD1, UBE2K, UBR5, UFL1, UMOD, USP8, VCF2, VDAC3, VPS26B, VWCE, WARS1, WASF3, WDR4, WNT5B, XK, XPO4, ZBTB37, ZFC3H1, ZMYM4, ZNF280C, ZNF443, ZNF474, ZNF581, ZNF607, ZNF609, ZNF654, ZNF79

Column: leu201383x9.xls-top35-screen_from_380_to_35_in_6_replicate; leu201383x7.xls-Sheet1-ENSEMBL_ID
Caption: Click here for additional data file
Genes (30): ACP7, AIG1, CYP11A1, DCT, EP300, FLT3, GJB2, GSTCD, KDELR1, MAF, MRPL22, OR4F15, PDK3, PFDN2, PITPNM3, PPIL2, RBM15, RBM27, SEMA4A, SERAC1, SLC30A8, SLC38A11, SPEN, STAT5A, STAT5B, TBL1X, TRAPPC6A, USP8, VDAC3, XK

Column: leu201383x9.xls-top_24-screen_using_a_second_independent_esiRNA_from_35_to_24_genes
Caption: Click here for additional data file
Genes (20): ACP7, AIG1, DCT, EP300, GJB2, GSTCD, KDELR1, MAF, PDK3, PFDN2, PPIL2, RBM15, SLC30A8, SPEN, STAT5A, STAT5B, TBL1X, TRAPPC6A, VDAC3, XK
